Paper: PMC11054859
Source: Rummagene, which extracts columns of genes from supplementary tables. Genes are given as human symbols even where the study used another organism, and not in the table's order.

Column: pharmaceuticals-17-00414.nxml-Table_4-Species
Genes (5): PIK3CA, CASP3, IL6, PTGS2, ESR1
